Paper: PMC12170861
Source: Rummagene, which extracts columns of genes from supplementary tables. Genes are given as human symbols even where the study used another organism, and not in the table's order.

Column: 41398_2025_Article_3410.nxml-Table_1-Gene
Genes (13): HTR1A, SRC, CYP3A4, SLC6A4, ITGB1, CYP2C9, KCNH2, NFE2L2, HTR2C, CXCR4, HTR7, PRKACA, HTR2A
